Gene lists read by software from the paper's tables and supplementary files (Rummagene). Names were converted to human gene symbols, whatever the organism studied; row order is not kept.

Genes (1500): AAMP, ABCB10, ABCC5, ABCE1, ABHD2, ACAA2, ACAP1, ACAT1, ACBD3, ACKR3, ACOT11, ACOT7, ACSF2, ACTR3C, ACTR6, ACVR2B, ACVRL1, ADAM15, ADAM21, ADAT2, ADCK2, ADCY6, ADCY7, ADCYAP1, ADGRA3, ADGRL2, ADORA2A, ADORA2B, ADSL, AEBP1, AFMID, AGPAT2, AHCTF1, AHCY, AHDC1, AHI1, AHSA1, AHSP, AIDA, AIFM2, AK2, AK4, AKAP1, AKAP11, AKAP12, AKAP17A, AKAP5, AKNA, AKR1C3, AKR1C4, AKT1S1, AKT2, ALDH1A2, ALDOC, ALOX12B, ALOX15, AMACR, AMPD3, AMY1C, ANAPC1, ANAPC7, ANKLE2, ANKRD17, ANKRD37, ANKZF1, ANTXR2, ANXA3, ANXA5, ANXA7, AOC3, AP1B1, APC, APEX1, API5, APIP, APLN, APOBEC3C, APOBEC3D, APOBEC3G, APOBEC3H, APOL3, APOL6, APP, AQP3, AR, ARAF, AREL1, ARF1, ARF3, ARF6, ARHGAP11A, ARHGAP11B, ARHGAP44, ARHGEF25, ARL5B, ARL6IP1, ARMCX6, ARRB1, ASB9, ASPHD1, ATAD3B, ATF3, ATF7IP, ATG4C, ATM, ATP11A, ATP2A2, ATP2A3, ATP2B2, ATP5F1C, ATP6V0E1, ATP6V0E2, ATP8A1, ATP8B3, ATRN, ATXN2L, ATXN3, AUP1, AURKB, AUTS2, AVP, AZIN1, B3GNT3, B4GALT2, B4GALT3, BAG1, BAP1, BATF, BATF3, BAX, BCAT1, BCL2A1, BCL2L15, BCR, BECN1, BEX2, BEX4, BHLHE40, BICD1, BIN1, BMAL2, BMS1, BMX, BNIP3, BNIP3L, BORCS8, BRIX1, BTBD1, BTN1A1, BTNL9, BZW2, C1GALT1, C1orf216, C2CD4D, C3orf70, C8G, C9orf43, C9orf72, CA5B, CAAP1, CAB39, CACNA1B, CACNG3, CALHM3, CALM2, CALN1, CALR3, CAMK2G, CAMKK1, CAMKK2, CANT1, CAPN13, CAPN2, CAPRIN1, CAPZB, CARD11, CARS1, CASP3, CASTOR1, CAVIN1, CBFA2T3, CBL, CCDC102B, CCDC178, CCDC57, CCDC6, CCDC88B, CCDC93, CCN1, CCNE2, CCNG1, CCNJL, CCNK, CCRL2, CCS, CD109, CD164, CD2, CD247, CD276, CD28, CD34, CD44, CD46, CD47, CD52, CD63, CD70, CD83, CD86, CD8A, CD8B, CDC25A, CDC42BPA, CDH4, CDIP1, CDK10, CDK3, CDK5R2, CDK5RAP3, CELF2, CELSR3, CEMIP2, CENPF, CENPM, CEP350, CEP70, CEPT1, CFAP107, CFAP36, CFLAR, CHAF1A, CHCHD3, CHD4, CHD5, CHD7, CHPF2, CHRNA5, CHRNA9, CHST10, CIRBP, CKAP2, CLDN12, CLDN7, CLEC2D, CLIC4, CLIP4, CLK4, CLN6, CLSTN3, CMAS, CMTM6, CMTM8, CNKSR3, CNOT4, CNR2, COBLL1, COL24A1, COL5A1, COLGALT1, COMMD7, COPS2, COPS3, COPS6, COQ8A, CORO2A, COTL1, COX15, CPEB1, CPPED1, CPXM2, CREB3L2, CREBZF, CREG1, CRLS1, CRTC1, CRYBA4, CRYZ, CRYZL1, CSNK2A1, CSRNP1, CSRP1, CST3, CTCF, CTRC, CTSA, CTSC, CTSH, CUTC, CXCL2, CXCL5, CXXC5, CYB5D1, CYB5R5, CYBC1, CYCS, CYFIP2, CYP2J2, CYP2U1, CYRIB, CYTH4, CZIB, DAGLA, DBN1, DCAF1, DCAF13, DCAF8, DCP2, DCTD, DCTN6, DDC, DDI2, DDIAS, DDIT4, DDX24, DDX31, DDX3Y, DDX46, DDX50, DDX51, DEF6, DEFB129, DENND11, DEPDC5, DERL1, DFFB, DGAT2, DHCR24, DHRS12, DHRS7, DHX33, DHX40, DIAPH2, DIP2A, DIPK1A, DLAT, DLG2, DMTN, DNAAF2, DNAH17, DNAJC11, DNAJC3, DNAJC7, DNASE2, DNM1L, DNMT3B, DOCK9, DOHH, DOK4, DPEP1, DPH2, DPP3, DPYSL2, DRC5, DSTN, DTL, DUS2, DUSP2, DYTN, DZIP3, E2F3, E2F4, EARS2, EBPL, ECE1, EDARADD, EDEM3, EDRF1, EEA1, EEF1AKMT2, EEF1AKMT3, EEF1E1, EEF2, EEF2K, EFEMP1, EFR3B, EGFL7, EIF1AX, EIF2AK2, EIF2S2, EIF3C, EIF4A1, EIF4E, EIF5, ELMO1, ELOF1, ELOVL1, ELOVL4, ELOVL5, EMILIN2, EML4, ENC1, ENDOD1, ENO1, ENOPH1, ENSA, ENTREP3, EPB41L1, EPHB2, EPHX3, EPS8L3, EPSTI1, ERG28, ERGIC2, ERLIN2, ERLN, ERO1A, ESCO1, ESCO2, ESPN, ESRRA, ETF1, ETNK1, ETS2, EWSR1, EXOC6, EXOC8, EXOSC5, EYA3, F12, F13A1, F2RL2, FA2H, FABP5, FAM111A, FAM117A, FAM133B, FAM156B, FAM162A, FAM163B, FAM171A2, FAM184A, FAM216A, FAM241A, FAM43A, FAN1, FAR1, FARSB, FASN, FASTKD3, FAT4, FBLN2, FBXL16, FBXO4, FBXW2, FCHSD1, FEZ2, FGD2, FGF6, FGF7, FGR, FHDC1, FHOD1, FKBP4, FKTN, FLT1, FMN1, FOLR1, FOXK1, FOXO1, FRA10AC1, FRMD1, FTHL17, FUS, FUT4, FXN, FXYD2, FXYD5, FXYD6, FYB1, G2E3, GABRA3, GAL, GALNT1, GALNT12, GALNT14, GALNT6, GANAB, GAPVD1, GART, GATA6, GATAD1, GATD1, GATM, GBE1, GCH1, GCN1, GCNT1, GDAP1, GDE1, GDI2, GET1, GFI1B, GFM2, GFOD1, GGA1, GIMAP4, GJC1, GJC2, GLIS1, GLRX2, GMPS, GNA15, GNAS, GNAZ, GNB3, GNG11, GNG4, GNL3L, GOLGA6L10, GOLIM4, GPAT2, GPAT4, GPD2, GPHN, GPI, GPR135, GPR162, GPR63, GPR68, GPSM2, GRAP2, GRB10, GREB1L, GRIN2C, GSC, GSKIP, GSPT1, GSTA4, GTF2H3, GTF3C1, GTF3C3, GTF3C5, GUK1, H1-7, H2AB2, HACD2, HADHA, HDAC8, HDDC2, HEATR1, HEATR3, HEMGN, HES1, HEXB, HEYL, HFE, HHEX, HID1, HK1, HK2, HKDC1, HLA-DQB1, HM13, HNRNPA0, HNRNPA3, HNRNPAB, HNRNPC, HNRNPD, HNRNPDL, HNRNPH1, HNRNPK, HOOK3, HOXB2, HOXB5, HOXC4, HPRT1, HROB, HS6ST1, HSBP1, HSP90AB1, HSPA8, HSPA9, HSPH1, HTT, HYCC1, HYKK, IARS1, ICOSLG, IDH1, IDH3B, IDI1, IDS, IER3IP1, IFFO2, IFT54, IGF2R, IGFBP6, IGLL1, IGSF1, IKBKB, IKZF2, IL1RAPL1, IL23A, IL2RB, IL32, IL40, IL4R, IL6R, IL9R, ILRUN, IMPA1, IMPA2, IMPDH1, INA, INF2, ING5, INO80, INSIG1, INTS10, INTS13, IP6K2, IPO5, IPO7, IPPK, IRAG1, IRF2BP2, IRX1, IRX2, ISCA1, ISG20, ITGA6, ITGB2, ITM2A, ITM2C, ITPKA, ITPR2, JAKMIP2, JAM3, JDP2, JPH1, JUN, KANSL3, KAT2A, KCNAB2, KCNH2, KCNK17, KCTD11, KCTD12, KCTD17, KIAA0930, KIAA1549L, KICS2, KIF20B, KIF21B, KIR3DL3, KLF8, KLHL21, KLHL28, KLHL29, KPNA3, KRT1, KRT2, KRT26, KRT72, KRTAP10-10, KRTAP4-11, KRTAP5-6, KYAT3, LAIR1, LAMB3, LAPTM4B, LAPTM5, LARP1B, LATS1, LCE1B, LDAH, LDHA, LDLRAP1, LFNG, LGALS1, LGALS12, LGALS9, LGMN, LHFPL4, LHFPL6, LIMCH1, LIN9, LINGO3, LIPM, LMBR1, LOXL1, LPCAT2, LPCAT4, LPGAT1, LRATD2, LRP8, LRPPRC, LRRC30, LRRC37A2, LRRC37B, LRRC42, LRRC8C, LSM14B, LSM7, LTA4H, LTB4R, LUZP1, LY6G5B, LY6H, LYL1, LYPLA1, MACIR, MAD2L1, MADD, MAEA, MAP2K3, MAP9, MAPK13, MAPK14, MAPK8IP1, MAPKAP1, MARCO, MARVELD1, MAS1L, MASTL, MBP, MC2R, MCAM, MCL1, MCM4, MCM7, MCMBP, MCTP1, MDFI, MDGA1, MDGA2, ME3, MEAK7, MECOM, MED1, MED10, MED12L, MED18, MED30, METTL18, METTL6, MEX3A, MFHAS1, MFSD12, MGAT1, MGAT5, MGST2, MIA2, MICOS10, MICU2, MIDEAS, MIOS, MLC1, MLKL, MLLT1, MMD, MMEL1, MMP19, MOB4, MOCS1, MORC3, MORN1, MPIG6B, MRFAP1, MRPL15, MRPL30, MRPL42, MRPS18C, MRPS25, MRPS30, MRPS34, MRS2, MSANTD4, MSRB3, MSTO1, MTBP, MTCL3, MTDH, MTFP1, MTHFD2, MTRR, MXD1, MYADM, MYB, MYC, MYCL, MYCN, MYCT1, MYLIP, MYO1B, MYO5C, MYOT, MYSM1, MYT1, NAA25, NAALADL2, NABP2, NAMPT, NAP1L1, NAP1L4, NARS1, NAV3, NBPF14, NCF4, NCKAP1L, NCOA7, NDEL1, NDST1, NDUFAF4, NDUFS2, NECTIN1, NEURL4, NF1, NFATC1, NFE2, NFIA, NFKBIZ, NID2, NIFK, NIN, NINJ2, NIPAL3, NKX3-1, NLRC3, NMD3, NMT1, NOC3L, NOL10, NOL3, NOM1, NOMO1, NPEPPS, NPM1, NPPB, NR1D2, NR2F6, NR3C1, NRSN2, NSF, NSUN2, NT5C2, NT5C3B, NT5DC1, NT5DC3, NT5M, NTNG2, NTRK3, NTSR1, NUBPL, NUDC, NUDT21, NUDT6, NUF2, NUP133, NUP54, NUP98, NXF3, OAT, OBI1, ODR4, OGFOD2, OLFM4, OMA1, OPN3, OR1L6, OR2L8, OR2M7, OR3A2, OR4A47, OR56A4, OR9A2, ORC5, ORM1, OSBP2, OSBPL5, OSGIN1, OXSR1, P2RX5, P4HA1, PABPC4, PACRGL, PAG1, PAN3, PANK3, PAOX, PAPOLA, PAPSS1, PARG, PARL, PARP6, PARPBP, PAX8, PAXBP1, PCBP2, PCCB, PCDH8, PCDHA5, PCMT1, PCNX4, PCOLCE2, PDCD10, PDCD7, PDE5A, PDIA5, PDIA6, PDIK1L, PDK1, PDXDC1, PDZD8, PECAM1, PECR, PEMT, PER2, PEX3, PFDN6, PFKFB3, PFKP, PGGHG, PGLYRP3, PGS1, PHF10, PHF14, PHF20L1, PHLDB1, PI4K2B, PIGS, PIGW, PIGZ, PIK3CD, PIK3R1, PIK3R6, PIPOX, PIR, PITPNB, PITPNM1, PLA2G12A, PLA2G2A, PLAA, PLAC1, PLAG1, PLAU, PLCB2, PLCB4, PLCG1, PLCL2, PLCXD1, PLEKHA6, PLEKHB2, PLOD1, PLP2, PLPP4, PLTP, PM20D2, PMPCB, PMS2, PNMA2, PODN, PODXL, POGLUT1, POGLUT3, POLD2, POLE2, POLR1B, POU2AF1, POU4F1, POU4F3, PPAN, PPAN-P2RY11, PPARA, PPARGC1B, PPIE, PPIP5K1, PPM1A, PPM1N, PPP1CB, PPP1CC, PPP1R12B, PPP1R7, PPP2R1B, PPP3CA, PPP3R1, PPT1, PPTC7, PPY, PRDX3, PRELID3B, PREP, PREX1, PRKAG1, PRKCB, PRMT9, PRNP, PROCR, PROSER1, PRP4K, PRPF39, PRPS1, PRPS1L1, PRR7, PRRT4, PRSS38, PRSS57, PRUNE2, PSAP, PSMC3, PSMC5, PSMD2, PSMD3, PSPC1, PSTPIP1, PTBP2, PTGIR, PTPN18, PTPN7, PTPRC, PTPRD, PTPRF, PUM3, PUS7, R3HDM4, RAB11A, RAB11FIP1, RAB11FIP4, RAB11FIP5, RAB33A, RAB40C, RAB7B, RAB8B, RABGAP1, RABGGTB, RAC2, RAC3, RAD51AP1, RAD54B, RAG1, RALGDS, RAPGEF5, RASA4, RASEF, RASGRP1, RASGRP2, RASIP1, RASSF1, RBBP9, RBFOX2, RBM12, RBM12B, RBM14, RBM3, RBM33, RBMX2, RCAN3, RCN1, RDM1, REEP2, REEP5, REG4, RETSAT, RFC3, RFLNB, RGL4, RGS11, RGS12, RGS18, RHBDF2, RHCG, RHEX, RHOH, RIF1, RIOX2, RLIG1, RNF150, RNF168, RNF170, RNH1, RNPC3, RNPEP, ROCK1, RORC, RPF2, RPL15, RPL22, RPL37, RPL7L1, RPP40, RPRD1A, RPRML, RPS27, RPS4X, RPS6, RPS6KA3, RPS6KB1, RRP1, RSL1D1, RSPH1, RSRC2, RTN4, RUFY1, RUNDC1, RUNX3, RUVBL1, RXFP4, RXRB, S100A4, S100Z, S1PR5, SAAL1, SACK1G, SAMD12, SAMD4A, SAMSN1, SASH3, SBNO1, SCAI, SCAMP1, SCD5, SCHIP1, SCN2B, SCP2, SCRN1, SCUBE1, SEC63, SECISBP2L, SEH1L, SEL1L, SEL1L3, SELENOI, SELL, SEMA7A, SERINC3, SERINC5, SERPINA6, SERPINB6, SERPINE2, SETD7, SF1, SF3A1, SFXN4, SGK3, SGO1, SGSM3, SH2B1, SH2D3A, SH3BP4, SH3GL3, SHISA9, SHMT1, SHOX, SIMC1, SIPA1L2, SIT1, SKP1, SLA, SLA2, SLC12A2, SLC16A3, SLC16A4, SLC1A5, SLC25A27, SLC25A29, SLC25A32, SLC25A37, SLC25A38, SLC25A4, SLC27A1, SLC2A1, SLC2A9, SLC30A9, SLC35B3, SLC35F2, SLC36A4, SLC39A14, SLC39A7, SLC3A2, SLC40A1, SLC41A1, SLC43A3, SLC45A3, SLC6A9, SLC75A1, SLC7A10, SLC7A2, SLC9A7, SLCO4A1, SLF1, SLIT3, SLITRK5, SLTM, SMARCD2, SMARCD3, SMCO4, SMG5, SMIM7, SMNDC1, SMS, SNAI1, SNRNP40, SNRNP70, SNX29, SNX3, SNX5, SOCS5, SORBS2, SPACDR, SPAG7, SPANXB1, SPI1, SPNS2, SPNS3, SPOCD1, SPOCK2, SPON2, SPRTN, SPRY1, SPRY2, SPTA1, SPTBN4, SREK1, SREK1IP1, SRM, SRP19, SRP68, SRP9, SRPK2, SRSF1, SRSF9, SS18L1, ST14, ST3GAL4, ST6GALNAC1, STIP1, STK10, STON2, STT3B, STXBP1, SUCLG2, SUGT1, SULT1A4, SUN2, SUPV3L1, SUSD6, SV2A, SYBU, SYNE1, SYNE3, SYNGR1, SYPL1, SYT1, TAB2, TAC3, TADA1, TAF1D, TAGLN2, TAMALIN, TAPT1, TARBP1, TAX1BP3, TBC1D17, TBC1D24, TBC1D5, TBX6, TCEA1, TCEA2, TCEAL5, TCERG1, TCF20, TCF4, TCP1, TEAD4, TENT5A, TERT, TET1, TEX19, TFAM, TFB2M, TFCP2, TFDP1, TFPI, TFRC, TGDS, TGFBR1, THADA, THAP5, THBS1, THSD1, TIMM23, TLE1, TLR5, TLR9, TMBIM1, TMCO2, TMED3, TMED5, TMED9, TMEM123, TMEM132C, TMEM132D, TMEM154, TMEM164, TMEM165, TMEM170B, TMEM181, TMEM230, TMEM254, TMEM266, TMEM35A, TMEM43, TMEM64, TMEM74, TMEM81, TMEM92, TMEM94, TMOD2, TMPO, TMT1A, TMTC1, TNFAIP8, TNFRSF21, TNFRSF4, TNFRSF8, TNIP2, TNNI1, TNNT1, TNS1, TNXB, TOMM20L, TOMM40, TOMM70, TOR1AIP1, TOR1AIP2, TOR3A, TPD52, TPM3, TPPP, TRAF3, TRAF3IP3, TRAF5, TRAK1, TRAM2, TRAP1, TRIB3, TRIM4, TRIM47, TRIM58, TRIM65, TRIP13, TRMO, TRMT11, TRMT2B, TRMT61B, TRNT1, TSC1, TSEN15, TSPAN13, TSPAN14, TSPAN7, TST, TSTD2, TTC7B, TUBB, TUT1, TWF2, TXN2, TXNDC12, TXNDC5, TXNDC9, TXNIP, TXNRD3, TYK2, UAP1, UBA5, UBE2D3, UBE2Z, UBE3C, UBP1, UBXN7, UBXN8, UCHL5, UCN, UCP3, ULBP1, ULK3, UMODL1, UNC119, UNC93B1, UPF3B, URB2, URI1, USP1, USP11, USP14, USP17L2, USP44, USP45, USP7, USP9X, VAMP3, VAPA, VAV3, VDAC1, VDR, VIRMA, VKORC1, VLDLR, VMA21, VPREB1, VPS26A, VPS36, VPS52, VSIG10, VWDE, WBP2, WDR3, WDR41, WDR6, WDR75, WDR89, WLS, WNT5A, WT1, XAGE3, XIAP, XPNPEP2, XPO5, XPOT, XRN2, XXYLT1, XYLB, XYLT1, YARS1, YBX3, YIPF4, YPEL4, YWHAQ, YWHAZ, ZBTB2, ZBTB21, ZBTB8A, ZC3H14, ZDHHC20, ZDHHC3, ZDHHC7, ZFAND1, ZFAND4, ZFHX3, ZFP36L1, ZFR, ZMIZ1, ZMYM5, ZMYND11, ZMYND19, ZNF100, ZNF121, ZNF138, ZNF146, ZNF160, ZNF182, ZNF215, ZNF236, ZNF250, ZNF253, ZNF267, ZNF28, ZNF280C, ZNF292, ZNF30, ZNF320, ZNF331, ZNF337, ZNF33A, ZNF354B, ZNF385C, ZNF396, ZNF41, ZNF44, ZNF467, ZNF471, ZNF518A, ZNF521, ZNF551, ZNF562, ZNF57, ZNF589, ZNF592, ZNF600, ZNF630, ZNF654, ZNF664, ZNF678, ZNF695, ZNF711, ZNF721, ZNF74, ZNF765, ZNF77, ZNF791, ZNF792, ZNF83, ZNF850, ZNF90, ZNRF1, ZW10, ZWILCH, ZXDC
Column: ncomms11171-s3.xlsx-high_in_shRN_control-GeneSymbol
Caption: Supplementary Data 2Full micro-array data from GATA3 versus control shRNA transduced RPMI-8402 cells, 48 hours following transduction. Data shows average of 2 independent experiments

Genes (779): A1BG, AAK1, AASS, ABCA1, ABCA7, ABHD8, ABLIM1, ACBD7, ACIN1, ACOT1, ACP7, ADA, ADAT1, ADAT3, ADCK5, ADD3, ADGRL3, AFAP1L2, AFDN, AFTPH, ALKBH4, AMDHD2, ANKRD1, ANKRD9, ANO8, ANXA1, ANXA2R, AP2S1, APBB1IP, APEX2, APOL1, ARFIP2, ARHGAP29, ARHGAP33, ARHGAP4, ARID3B, ARID5A, ARPC3, ARPP21, ARSA, ASB13, ATF5, ATN1, ATOSB, ATP5F1E, ATP5ME, ATP5MF, ATP5MG, ATP6V0A1, ATP6V0A4, ATP6V1C1, ATP8A2, AUH, B3GALT4, B9D2, BACE1, BAHCC1, BANF1, BASP1, BBS4, BBS5, BCDIN3D, BCL2L11, BCL9L, BCOR, BIK, BLK, BLOC1S1, BLVRA, BLVRB, BMF, BOLA1, BRK1, BSG, BTG2, BTNL8, C15orf40, C19orf25, C19orf33, C1QTNF6, C1orf35, C1orf50, C3AR1, C5orf58, C6orf47, C6orf52, CAB39L, CACFD1, CACNA1C, CACTIN, CALCOCO1, CALU, CALY, CAMK1D, CAMK2N2, CAPN15, CASKIN1, CASKIN2, CASS4, CCDC138, CCDC167, CCDC186, CCDC78, CCDC90B, CCDC92, CCM2L, CCNY, CCR9, CD1B, CD300A, CD300C, CD3D, CD3G, CD4, CD53, CD72, CD99, CDAN1, CDC25B, CDC42EP5, CDH22, CDKL5, CELA1, CELF1, CEP162, CES1, CFAP73, CFTR, CHD3, CHRNB1, CHST12, CIMIP2A, CLDN24, CLDN5, CLEC7A, CLIP3, CLSPN, CLTB, CMTM3, CNIH3, CNN2, COL16A1, COX20, COX6B2, COX7C, COX8A, CPA2, CPA4, CPA5, CR2, CRABP1, CRBN, CREB3L1, CREB5, CRYAA, CRYBA2, CRYL1, CSAG1, CSAG2, CSAG3, CSNK1G2, CSRP2, CT47A11, CTHRC1, CTSG, CTSL, CTXN1, CXCR5, CXXC4, CYFIP1, CYSTM1, DACH1, DCDC2, DCUN1D3, DDX60L, DENND5A, DGCR8, DIP2C, DKK1, DLG4, DLGAP4, DLK2, DMPK, DNAJB2, DNAJC1, DNAJC14, DNAJC30, DNM1, DNTT, DOCK11, DOCK3, DRAM1, DRC10, DSPP, DTX1, DUSP15, DUSP22, DUSP8, DUX4, DVL2, ECRG4, EFCAB12, EFCAB3, EFNB2, EFR3A, ELFN1, EME1, EMILIN1, EN2, ENKD1, ENTPD2, EOGT, EPB41L5, EPHB6, ESYT3, EVL, EXOC7, EXOSC4, EXTL3, EZH1, FAAP20, FAHD2A, FAM110A, FAM117B, FAM177B, FAM222B, FAM89B, FARP1, FAT1, FAT3, FBRSL1, FBXO2, FCGRT, FGD3, FGFR1, FHIP2A, FHL2, FIZ1, FKBP1A, FKBP8, FLOT1, FMNL3, FOXB1, FOXI3, FOXJ3, FOXRED2, FRMD4A, FSCN1, FYN, FZD2, GAB2, GABARAPL2, GAD2, GADD45G, GALNT18, GALR3, GBP6, GCC2, GCHFR, GDF11, GDI1, GFRA1, GGA2, GHSR, GIGYF1, GIMAP1, GIMAP5, GIMAP7, GIPC1, GLI4, GNG10, GNRHR, GOLGB1, GPAA1, GPR150, GPS2, GPSM1, GPSM3, GRID1, GRID2IP, GRK2, GRM8, GSR, GSTM3, GSTO1, GTPBP2, GUCY1A1, GYPC, GZMB, GZMH, H1-0, H1-2, H1-4, H1-5, H2AC1, H2AC12, H2AC13, H2AC14, H2AC15, H2AC16, H2AC17, H2AC19, H2AC20, H2AC21, H2AC6, H2AC7, H2AC8, H2BC11, H2BC12, H2BC13, H2BC14, H2BC15, H2BC17, H2BC18, H2BC26, H2BC3, H2BC5, H2BC9, H3C10, H3C11, H3C13, H3C15, H4C1, H4C11, H4C12, H4C13, H4C15, H4C16, H4C2, H4C3, H4C4, H4C6, H4C7, H4C8, H4C9, HBEGF, HBZ, HCN2, HCST, HDGF, HECTD3, HES4, HES6, HINT2, HIRIP3, HLA-A, HMG20B, HMGA2, HNRNPUL1, HOMER3, HOXA10, HTR2A, HYAL4, ICOS, IDH3G, IFI27, IFI44, IFIT2, IFITM1, IFITM3, IFT43, IGFBP5, IGFBP7, IL10RA, IL17RA, IL2RG, ILK, ING4, IRF1, IRF7, IRX4, ITGAL, ITGB5, KAT6B, KCNMB1, KCP, KCTD9, KIF1C, KLF2, KLF6, KLHL24, KLKB1, KMT2E, KRT7, KRTAP11-1, KRTAP3-3, KRTAP9-1, KRTAP9-7, LAT, LBH, LBX1, LCE1C, LENG9, LETM1, LHX3, LIAT1, LIMS1, LIPI, LMO1, LMO4, LMX1B, LOC728392, LPAR6, LPXN, LRATD1, LRFN3, LRP3, LRRC28, LRRC4C, LRRC7, LRRN2, LSS, LYNX1, LYST, LZTFL1, LZTS1, MAFB, MAGOH, MAML1, MAMSTR, MAP1S, MARCKSL1, MAT2A, MAVS, MAZ, MBD6, MCRIP1, MEST, METRN, METTL23, MGP, MICU1, MIDN, MIER2, MLLT6, MMP17, MON1B, MRPL2, MRPL53, MT-ATP8, MT-CO2, MT-CYB, MT-ND1, MT-ND2, MT-ND3, MT-ND4L, MT1B, MT1E, MT1H, MT1X, MT2A, MT3, MTA2, MTRFR, MUC2, MUC6, MVP, MX1, MYH11, MYH14, MYMK, MYO7B, MYOM2, MZB1, N4BP1, NAB2, NANOS1, NBEAL2, NCAM1, NDOR1, NDST3, NDUFA12, NDUFA6, NDUFA7, NDUFAF3, NDUFB1, NDUFB11, NEIL2, NEXN, NFASC, NGFR, NKD2, NKX1-2, NKX2-3, NKX2-5, NLGN4X, NLGN4Y, NMRK1, NNAT, NOTCH1, NOTCH3, NPB, NPC2, NPDC1, NPPC, NRARP, NREP, NRIP1, NRROS, NSUN5, NUDT1, NUTM2F, NYX, OGFR, OLFML2B, OPTN, OR2H1, OR7E24, ORMDL2, OSCAR, OSTF1, PACS1, PAK1, PANX1, PARD3, PARP8, PARVG, PCBP3, PCDHGA8, PCGF5, PCIF1, PCNX3, PCSK1N, PDE4DIP, PDE6H, PDK2, PELI3, PEX11B, PEX39, PFDN1, PFKFB2, PGPEP1L, PHF21A, PIP5K1C, PJA1, PLAAT4, PLAGL2, PLEKHG2, PLEKHG5, PLEKHN1, PLEKHO1, PLK1, PLK2, PLK3, PLPP1, PLPP3, PLXNA1, PLXND1, PNKP, PNPLA2, POLR2A, POLR2E, POLR2J2, POM121, PPCS, PPDPF, PPEF1, PPP6R2, PRAF2, PRB1, PRB3, PRKAG3, PRR12, PRR29, PSMB10, PTCRA, PTK2B, PTMA, PTMS, PTPN23, PTPN3, PTPN6, PXMP2, PXN, RAB15, RAB43, RANBP2, RANBP9, RARB, RASAL1, RASAL3, RASGEF1B, RAVER1, RBAK-RBAKDN, RBM10, RCBTB2, RCOR2, REPIN1, RFXANK, RGPD1, RGPD5, RGS10, RHBDL1, RHOB, RIC3, RIMBP3, RIMKLA, RMND5B, RNASE6, RNASEK, RNF208, RNF222, ROMO1, RPRD2, RRH, RSPH9, RTL6, RUSF1, S100A9, SAFB2, SATB1, SCGB3A1, SCN2A, SDR39U1, SEC11C, SELENOH, SELENOP, SERHL2, SET, SETBP1, SF3A2, SFTPA2, SH2D1A, SH2D2A, SH3GL1, SH3KBP1, SH3TC1, SIRAL2, SIRPG, SIX5, SKA2, SLC12A6, SLC17A9, SLC22A16, SLC35E2B, SLC38A12, SLC38A7, SLC44A1, SLC51A, SLC52A1, SLC9A4, SLX9, SMAP2, SMARCB1, SMARCD1, SMIM14, SMOX, SNORC, SNTG2, SORBS3, SP8, SPATA21, SPATA2L, SPC24, SPECC1L, SPEF1, SPHK1, SPIRE2, SPRR2D, SPSB1, SPSB2, SPSB4, SPTAN1, SRBD1, SRGAP2C, SRGN, SSX2, ST8SIA1, STAG3, STK11, STOML1, STRA6, STRN4, SUSD4, SYCE2, TAF10, TAF6L, TAP1, TARP, TASP1, TBC1D10B, TBC1D2B, TBCD, TBL1X, TBXA2R, TCF7, TCTN1, TEAD3, TENM4, TERF2IP, TESK1, TFDP2, TFEB, TGFB3, THAP1, TIMM17B, TIMM8B, TMEM107, TMEM125, TMEM131L, TMEM141, TMEM151B, TMEM158, TMEM208, TMEM209, TMEM219, TMEM236, TMEM256, TMEM8B, TMSB10, TNFRSF14, TNFRSF1A, TNFSF4, TNRC18, TOR2A, TP53INP1, TRAFD1, TRANK1, TRIB1, TSC22D1, TSLIG2, TSPAN11, TSPAN4, TTC28, TUBA3D, TULP3, TUSC1, TUSC2, UBAP2, UBASH3A, UBASH3B, UBE2E2, UBQLNL, UBXN1, UCP2, UFSP1, UGT1A6, UNKL, USE1, USP43, UTF1, UTS2R, VAC14, VAMP2, VAMP5, VASP, VCL, VCY, VIPR2, VPS28, VWA1, VWA2, WDR24, WDR45, WIPF1, XAB2, XAF1, YJEFN3, ZC3H3, ZC3HAV1, ZC3HAV1L, ZFP36L2, ZFYVE1, ZNF124, ZNF157, ZNF2, ZNF205, ZNF219, ZNF275, ZNF497, ZNF580, ZNF71, ZNF750, ZNF771, ZNF786, ZNF837, ZNF843, ZSCAN2, ZSWIM4
Column: ncomms11171-s3.xlsx-high_in_shRNA_GATA3-GeneSymbol
Caption: Supplementary Data 2Full micro-array data from GATA3 versus control shRNA transduced RPMI-8402 cells, 48 hours following transduction. Data shows average of 2 independent experiments

Paper: PMC4823830 (part 2 of 4)
